Paper: PMC9839751
Source: Rummagene, which extracts columns of genes from supplementary tables. Genes are given as human symbols even where the study used another organism, and not in the table's order.

Column: 41598_2022_27112_MOESM4_ESM.xls-Supplementary_Table_2-Unnamed_2
Caption: at all time points, for all macaques, that passed coefficient of variation (CoV < **2**)  Supplementary Table 2
Genes (2201): NOP56 PSMA4 ITGA3 THRAP3 BCAT2 VDAC3 TAX1BP3 UBE4A NUP62 EPS8L2 NDUFB10 EDF1 SAMHD1 RARS1 SPR EIF3G SPON1 ANXA1 ST6GALNAC1 AHNAK IDH3A HMGA1 ROCK2 IQGAP2 UGDH GLO1 NADSYN1 UFC1 GLOD4 GSTK1 EMD ROCK1 RPL37A TRIM21 MRE11 DIAPH2 ACAP2 DSC2 APRT FSCN1 MRRF DSP SULT1A1 EFHD2 PLBD1 SEC13 EPB41L3 ACTR3 RBMXL1 PTCD3 KLC4 SORL1 A1BG ARL6IP5 GFPT1 CHMP4A TRAP1 CLIP1 SEL1L FBLN1 HAT1 TSFM MTX1 EMILIN1 SF3A3 PAPOLA DDX46 NUP35 HDLBP MAPK3 TSSC4 RACK1 RNASET2 EPX ATAD3A GADD45GIP1 TKT KHDRBS1 GSTO1 GOLGA4 UBN1 FN1 FLOT1 TF ALDH2 SNX3 ACAD9 ACSF2 EIF4G2 GLRX3 EPS8 ATP2B1 PPP4R2 TMED2 TCEA1 PPP1R2 ZC3H14 CDK6 FGB MLEC DNAJA2 PSMD1 FARSB EGFR HECTD3 ZRANB2 COQ5 GBA1 PRPF4 CSNK2B VPS35 LSM6 LDHB PPCS CS PHF6 HSD11B2 RPL12 STAT3 RAB3GAP1 NIPSNAP2 PCNP CCDC22 PSME3 LMNB1 APEX1 RSRC2 ISG20 S100A14 WFDC2 ANK3 POLR1C COPA RANBP3 SGCD COG3 SEC62 VAMP3 LAMC1 NUDT9 REXO2 PLEC GOLGA3 DCXR NQO1 EIF3H MISP ALDOB SH3BGRL3 UBAP2 TTC39A IRF2BP2 KPNA1 RAB27A RNPEP GLIPR2 POC1B-GALNT4 PSMD14 NSUN2 ZC3H18 CYB5A CNOT2 PSMD4 RPS10 MYL6 YES1 UBA6 WTAP PGK1 FECH TXN PRKG1 TOR1AIP2 TSLIG3B HSPA12A GMPS MRPS31 ETHE1 SERPINF1 CA2 CLEC3B PSME2 SMC3 TAGLN MECP2 PEPD PPA1 CD63 SRSF4 PTGES3 SEC24C BST2 HSCB G3BP1 EIF2A CCT6A TPM2 TOMM70 PGD GALK1 CHCHD2 NCKAP1 COPG2 ITGB1 FDX1 NUCB1 PFDN5 LAMP2 RPL3 GGCT ACAD8 MAGT1 PTGS1 RBM22 RRAS2 RHOC MYO1D BTF3L4 POF1B COQ8A M6PR ITIH2 RBM4 CXADR AGL PKP2 GSTM2 STIP1 UBE3A ADD3 DDX1 ANXA13 CASP7 CSK ARPC4 HSP90AA1 AGK ACSL1 HNRNPL TIMP2 XRCC6 UNC45A MTHFD1L LARS1 ATP6V0A1 KRT31 VNN1 XRCC4 PSMD12 SCO1 SERPINB1 RBM8A YBX1 NSF MYO18A PALLD FKBP5 HTATIP2 PSMD3 HSPG2 SUCLG2 ZNF326 RPN1 CD163L1 CA1 GLA DYNLL2 TMOD3 REL PON2 DES ACAA2 ANKFY1 ADSL RPS9 RPN2 DAZAP1 DPF2 FBN2 CPA3 ENAH LEMD2 KRT20 HSDL2 FGD4 PMM2 TPD52L2 HSPA1A SELENBP1 CMAS F11R SH3GL1 CORO7 DDX27 CHDH SRPRA HSPA5 MTREX PITHD1 UBQLN1 GNPNAT1 APOBR FGL2 COL18A1 HLA-DPA1 STXBP5 OARD1 RPS3A PLAA H2BC26 CCAR1 SPATS2 SH3GLB2 EIF4A1 SART1 PTPN11 ENDOD1 SEPTIN11 CDH1 ACOT2 THYN1 APOA1 RPL35 HSD17B11 AHCYL1 UFD1 SSRP1 UQCC2 MDH1 CKAP5 U2SURP UBA3 PBDC1 TOMM40 PSMD10 MOB4 RELA HMGCS1 EPHX1 KCTD10 ELOB RPS16 MRPL58 MINK1 MATR3 SRI TXLNA LASP1 EIF3K SLC25A6 PSIP1 PIN1 LANCL2 DNAJC11 LPXN NDUFB9 CRKL XAB2 ACOT9 CLTB DPYD TUFM ACTB SMPDL3A SAFB NUDT4 RALY EIF2B1 SCCPDH PSMC2 PDXK APOH GNA13 GOPC ANP32B RPS15 EIF3M UBE2O LXN KRT7 TTC38 SCIN CMPK1 SERPING1 MRPL37 BUB3 CASK RAD50 CTSH THBS1 SLC25A24 ACLY ENO1 MRPS5 MCM4 DNAJB1 EIF3J EMC1 LRRFIP2 SLC25A3 PSMA2 SEC23IP ECH1 CISD1 RPL4 ATP5F1B PSMB6 ATP5PB RNF20 PCYT1A UBE2L3 FHL1 DNAJC3 TM9SF3 MTA2 COLGALT1 NACA PPP2R5E CRIP2 GRN GRSF1 MCU SCAMP3 RAB2B FBN1 AP2A2 EIF6 SF3B6 PAK2 HADHA GLG1 GATAD2B FKBP4 IARS1 MVP RPL23A COL12A1 DMD ADPRS RPL22 PITPNB CHST4 RPS6KA4 LSM7 PICALM AKR1B1 NUDC SEPTIN8 YWHAQ ANXA7 SRSF9 OSTF1 ATL3 NUP37 EMILIN2 TXNRD2 HPGD COMMD3 CPQ LMNB2 RPL13 NAGA PRKACA KIF13B PSMA6 RPL27 HSPA2 ANPEP DHRS4 ALDH6A1 MIX23 NANS IRF9 FKBP10 VIM PDIA4 CFI HNRNPAB PSPC1 LETM1 NAAA PGRMC1 XPO1 SEPTIN9 SEC23A PLG UTRN CLIC4 UBR1 NAE1 WARS1 SUPT5H LONP1 C7 TPD52 FDPS CHMP4B EIF3E ARHGEF16 PRCP TXNDC12 TJP2 NUP50 VASP NDRG2 SACM1L CSTB CISD2 GMDS EIF5B FTO HSP90B1 MSN MAPRE1 HNRNPH1 SELENOH DNAJB11 ESYT2 SF3B2 HK2 ACTR2 MACF1 RPL31 N4BP1 ACSL4 BAG6 APOA4 MKRN1 COPS3 TJP3 RPL36A CFL1 RUVBL2 DCPS NOLC1 PRPF6 RPL5 CHORDC1 NFKB1 B4GALT4 NID2 ESD GBE1 GOT2 ABI3BP RALA RPL9 MCM2 NDUFA2 PFDN6 CD36 PHPT1 DNAJC7 PDHX AFG3L2 RPL7 NDUFA8 TUBA1B ILF2 CLIC1 NCOA5 MRC1 NUMB FCER1G RIDA PCNA DDX6 MCAM VPS28 RPL11 RABL6 ATP2A3 DSG2 CASP3 SLC4A1 NUP205 ECHDC1 NLRX1 CLUH NDUFA5 SNRNP40 YBX3 EXOSC10 CLTA MMUT ESYT1 ITGB3 CPSF7 RCN3 RBBP9 ZZEF1 GPD2 L1CAM GNAI2 CASP6 BCLAF1 UFL1 CPB1 PDCD6IP TINAGL1 RAB3GAP2 MTDH PFKM VAT1 CAD CTTN HSPD1 FAM3D AFDN CNOT9 MXRA5 TUBB2A FABP5 RMDN1 PLIN3 DAG1 FIP1L1 HSPB1 MYO5B HYI OGDH STIM1 UGP2 PXN PSMD6 FBLN2 ENPP6 CTNNB1 RTN3 STK39 CALML4 PSMA1 SRRM1 POR PHB2 NDUFA13 ATAD1 NT5C3A ADH1C RPL7A CSTF1 RPL13A PSMD7 SLC4A4 RFC2 AKR1C2 MARCKSL1 QDPR GPC4 ZFR ARHGDIB DBI UACA IFIT2 RHOG LRPPRC RAD23B DHCR7 VTA1 HUWE1 DDX19A PEBP1 MFAP5 PHLDB1 PZP LGALS1 ACADS SPAG9 CUL2 ZPR1 RAPH1 CCT4 NIPSNAP1 ARGLU1 SBDS RAB3D GRPEL1 PML ARL8B EFEMP1 DDAH2 TLN2 TRIP10 GET3 CPOX UPF1 PSMA5 TMX1 GFM1 TALDO1 USP7 P3H1 SH3KBP1 KRT18 EPS15L1 CDC42BPB HSP90AB1 SQOR LGALS4 SEC16A AMBP EEF1D GPRIN3 GLOD5 ITGA1 MAPK1 SUPT16H ITIH3 NAA10 LAP3 PNPT1 MPI MTARC2 UMPS MRPL48 PFKP TXNL1 COPS8 HEPH RALGAPA2 RBM10 VPS29 ALOX5 TCERG1 DIABLO ABLIM1 SLC26A3 MPP1 CNOT12 ATXN10 MAPRE2 AOC1 ETFDH C1QB ATXN2L APAF1 KRT16 CANX PLEKHA6 PRRC2A HEXB SNF8 RPRD1B MACROH2A2 CPSF6 NPC2 IDI1 EPPK1 UBXN1 QRSL1 NUMA1 ITSN1 KRT13 PDHA1 RPS27A SUCLG1 NDUFV2 PDIA3 GCLC RPS27 PAICS GIPC1 HNRNPA0 MSH2 CYCS GP2 ECPAS CDV3 SEPTIN6 GALM BRCC3 RRBP1 FLNC AGRN DDX3X XPO7 HADH CDKN1B SRC LNPEP ACTN4 CUL1 SORBS2 PCBP2 PRDX6 HDAC1 CTSZ MYO6 PDLIM2 ALCAM RAB25 ACBD3 ABHD12 EIF4A2 BSG NUP155 MRPL45 LSM14A SMU1 SRRM2 PPIB YWHAZ EPHB2 PTPRC CTR9 NAP1L1 TUBB NIBAN1 RPS6KA1 SF3A2 L2HGDH SYTL2 NCEH1 CSRP1 EML1 RPS2 UCHL1 DPYSL2 RBM17 ADRM1 FXR1 TTLL12 IDE CHP1 HNMT HM13 ACTL6A ACAA1 ACADM HTATSF1 UBE2I PDCD5 PSAP YARS1 TRIP11 FUBP3 CES2 MRPL46 SPECC1 PHF5A PCDH1 STRN4 AP1S1 GORASP2 CKMT1B RBM26 DCN PSMC5 AEBP1 FASTKD4 HNRNPM PRELP EPB41 SCGN WASF2 LTF CLNS1A SCRN1 VDAC1 SNX6 STMN1 AK2 NSFL1C NUCB2 ERH TRIM3 C3 RBM47 PGLS GART BDH2 KRT38 RPL30 ANP32A NT5C2 SEC11C LCP1 FHL2 CPNE3 S100A4 ELAVL1 TST PRDX5 DYNC1H1 PTBP1 PLPBP PPP4R1 SHMT2 NUDT5 PFAS SORD EIF2S1 KRT2 SP1 TATDN1 PTBP3 UBR4 FKBP9 NUP98 OS9 TOP2B PECR UPP1 PFDN4 RNH1 PAWR TMEM43 DYNC1I2 TRA2A DDX5 PRP4K CD74 APOE ATP6V1A ERLIN1 MYL12B JPT1 RDX EEF2 KRT33A SEC31A VPS26B GM2A CCDC25 CDA ALYREF TNPO1 PRMT1 SRSF3 EZR LBR CNP GAB1 DOCK2 SRSF7 EIF4H KCMF1 UQCRC1 COA7 ADD1 STARD10 TYMP NMT1 STOM RAC1 RAB35 PRRC2C GPX1 LRBA PRKCD TMEM119 SGTA DPP3 SCPEP1 FKBP1A GRB2 DNAJC10 HINT2 MRPS22 GPHN LTBP4 C8A NMI SLC12A2 MBNL1 VARS1 THUMPD1 CTSC PSMC4 RPL26 ATP6V1H PRPF8 MYLK GPX4 CORO1B DBNL PQBP1 COL1A2 AAAS MAP4 TMEM33 FAH PSMD5 HNRNPA2B1 COQ6 DBN1 AMDHD2 PGAM1 NPM1 VCP EEF1G STX7 NDRG1 MYCBP TXNDC17 TCP1 ABI1 NUP93 EIF4E SEPHS1 TBC1D5 RANGAP1 TTN STRN PPP1CA CBR1 COPB2 NUCLEOLIN ABHD10 P4HA1 EEF1E1 PAFAH1B1 FMO5 ADSS2 ARF4 MYH14 ADAMDEC1 CAPG CAV1 NME1 ADK OPA1 ADA SNX27 CRK TSNAX CACYBP PYCR1 CLCA1 TTC1 SMARCE1 SKIC2 GNAS C11orf58 COL4A6 PPIP5K2 SMARCC2 RBBP5 AKR1B10 DBT HIBADH CAND1 EFTUD2 HNRNPF HPRT1 RNF114 SPTLC1 PSMD13 APP MYO1B SUCLA2 PFN1 HNRNPR SERPINB6 MTHFD1 GALNT7 HMGB1 ARFGAP2 HSD17B8 UBE2M FARSA MAPK14 RIGI PSMB1 KYAT3 MRPL18 MRPS14 HMGCL DCTN2 NUP210 ITIH5 ITGA5 CSTF2 LMOD1 GLYR1 GPA33 HIP1 GLB1 UBL5 TARDBP DDB1 DEK SMARCA5 COL3A1 CNOT1 ATP5PD GALNT1 FBLN5 TBL1XR1 PPP4R3A VTI1B DDX17 POLD3 HEXA HDAC2 TOM1 ACSS2 ADAR ILF3 CRYZ GIMAP1 PNPO MTPN CSNK2A1 RCC1 SAE1 AKR7A3 CAPN2 MTCH2 LCMT1 CSDE1 ACO1 OXCT1 ACADSB ACSL5 RPLP2 RPL27A CYRIB HADHB TGFB1I1 FAHD2A MYL9 EDC4 TCOF1 PTGR3 EPB42 VWF DUSP3 COLEC12 PFDN1 TMED7-TICAM2 KIAA0513 HAPLN1 ALDOA SCARB2 ABCF1 STAT5B RPS13 ACTG2 PARD3 SNRNP200 LAD1 ENPP1 LGMN ANXA2 AFTPH PSME1 NBAS OPTN SPTLC2 ADH7 RALB SRPRB BACC1 LGALS3 PI16 C5 PPM1A SERPINA3 SNX1 AKAP9 OAT SEPTIN10 AP3S1 KRT14 C1QC HMGB2 CDK5RAP3 FLNB SLC25A11 RANBP1 LYN LIMA1 AP2B1 PDLIM1 ERN2 PIGR EXOC4 U2AF2 NDUFS1 IMPA1 RAB4A SIGLEC1 STUB1 CYP51A1 SF3B3 CAPNS1 PCM1 DGKA BZW1 GOT1 MESD MRPL12 PPP2R2A COPZ1 P4HB MAOB MYH10 UCHL5 SLC25A1 NAMPT PDLIM4 SMTN MTM1 VPS11 PRDX4 PAFAH1B2 UBE2Z ACYP1 TPPP3 ITGAM NAPG LAMB2 EIF4G1 SGPL1 PARP4 BZW2 IDH2 TRIOBP LTBP1 TXNRD1 ARHGAP25 LSR RNPS1 RPL17 GUSB AP1B1 CALR PRKAR1A TGFBI PCK1 ASH1L LDB3 HNRNPA3 RPS24 EVL KIF2A CYB5B RAD21 BUD31 NAGK SOD2 CTSB RAB8A CCDC47 SSR1 BCAP31 ARF6 AGO2 MFAP1 SNRPA1 ANXA6 UBE2N PDAP1 GCC2 STK24 JUP OSGEP PPP2R1A VAMP8 AP3D1 KRT19 IRGQ NIPSNAP3A SSU72 RAI14 RPSA MRPL24 SRP72 CHMP2B RPL14 RPL19 GIT2 DHX15 CAVIN3 SATB2 AP2A1 CYTH1 PIK3R1 HSPA4 PPL PLIN4 LAMB1 DDX39A COASY GSTM1 NUP214 S100A10 EEF1B2 GNB1 GOLIM4 ATP5MG NME3 MAOA SF3B1 HGH1 RPS18 PPP3CA GMPPA CA4 SRRT MSRA UBTF RAB21 GCN1 TOX4 SUMO2 CLIC2 MMP2 CHTOP SYNPO2 CFH TLN1 AK3 DECR1 SUB1 RBBP4 SND1 GLUD1 FABP1 ZG16 PDLIM7 NCBP1 LRRC59 CCDC88C ENO2 ASAH1 PHB1 SEC61A1 COL14A1 PPAT VCAN ACE TIMM44 TRIM25 SYMPK OTUB1 MYEF2 MBOAT7 MAN2A1 RNMT BLVRB LAMP1 PYGM MYH11 RPS20 ALDH16A1 POGZ NPEPPS GPI GNAO1 SRM CDC42EP5 SF1 PDLIM3 VAPA FGG FUCA1 CHMP1A ECHS1 NASP UGGT1 MCCC1 CORO1C LSM12 NUFIP2 CTBP1 MAP2K6 RCOR3 C9 ACP1 FAM114A2 SET HCFC1 CARS1 ACO2 CP USO1 DAB2IP ALDOC ATP1A1 DDX42 ALDH1A1 TES PGM1 KRT10 A2M PTK2B AIP PNN ATP5F1C RPA1 ANXA11 HP1BP3 TFRC CCAR2 SPCS3 CYFIP1 CAB39 COL4A2 STK4 EIF3B REEP5 ADAM17 OSBP NUP85 SPTB PGM3 ATP5PO PLS3 GNG12 NME2 TM9SF4 SPTA1 ITGAV TPM1 ARPC2 SPINT2 LDHA HNRNPUL1 PAPSS1 BPNT1 TOR1AIP1 ACAT1 CIAPIN1 PPP2CA GAP43 CCT8 GC RAB14 RER1 SYNE2 MYOF UBE2V2 CDKN2AIP ATP2B4 LSS TBXAS1 EIF2S3 HK1 AKR1A1 COPG1 HOOK1 HSPA9 TJP1 MAGOHB SRSF6 PCBD1 WDFY1 TLE3 RPL10A FERMT3 ELAPOR1 ERMP1 HSD17B4 COG4 COPS4 AMOTL2 COL4A1 RPS3 ME2 HLA-DQB1 VPS26A EFEMP2 GOLGB1 UBAP2L CAPN5 DHX32 CAPN1 ZMPSTE24 NUP133 G6PD KARS1 RAB2A TIMM8A TP53BP1 ITIH1 TAGLN2 AACS AHCYL2 RPS6 SCP2 HSD17B12 SYNM NDUFV1 MAT2B TEP1 FDXR HNRNPA1 SART3 ARHGEF7 CHGA PSMB7 CNNM4 GSR NES CPT1A GDI2 PPP6R3 PYGL FAAH SARS2 RAB18 TRIM28 CD2BP2 CBX1 ARHGDIA CTSD SNX4 NDUFB5 PTGFRN AGFG1 APEH CAPRIN1 PTPA PRDX2 GDI1 TPT1 SORBS3 MRPL11 EXOC7 HMGB3 PRPF38A SLC44A2 EIF5 VWA5A CMBL PDIA5 PAFAH1B3 PDCD4 PPFIBP1 DHX9 PSMB4 SPTBN1 MYO1E KLC1 RETSAT ITGB4 PADI2 PDIA6 GNPDA1 EIF5A SNX5 HSPB6 TMOD1 YLPM1 PDCD6 USP47 WDHD1 ATP2A2 TSG101 EIF3C C4BPA XRCC5 COPS6 NSDHL PLXNB2 GSPT1 KIF5B NUDCD3 ARPC5 SYNCRIP TNXB CLTC POLR2C BDH1 PABPC1 NLE1 CWC15 CNN2 PCYOX1 ZYX GSTM3 H1-10 SNRNP70 PTK7 H4C16 BCAS2 MCM3 ANK1 CTH IDH3B SLK PITRM1 DCP1A SLC25A20 HNRNPH2 CD163 GPX2 NAP1L4 WDR5 GMPR2 NUP88 PARK7 PNP RBMX FLII ACAT2 IWS1 LMO7 HDGFL2 PC CLMN PSMB8 PGRMC2 ATP6V1B2 PRDX3 NEXN RPL6 CYGB CPD ARFGEF1 SNRPB UBE2K MAP1S PSMD2 HNRNPH3 CLINT1 EXOSC9 GNB2 HNRNPDL SNU13 CPVL SERPINB9 KRT1 MX2 HMGCS2 DPYSL3 VIL1 PGM2 USP15 LDHD COTL1 PALM2AKAP2 LAMTOR1 RAB5C HNRNPC SAFB2 NFS1 MRPS27 PPA2 PKP3 ITGA6 PSMC6 RNF213 PAIP1 VPS4B ATP1B1 PPT1 GALK2 YWHAH SEC23B NDUFA10 PAPSS2 PDLIM5 RSU1 RHEB GPS1 AP2M1 PPP1R11 CAT ARPC1A DNAJC8 SCRN2 CHGB NOMO2 PFKL RPS12 RAB7A TMX3 CCDC6 SRSF1 S100A11 EHD1 CCT7 LOC102724023 SNX9 PDHB PDCD10 VPS37B IGF2R RBP1 KRT85 NONO MBD1 CKAP4 CTSA AAMDC RPIA CDK11B CREB1 SCAMP2 ABCD3 STOML2 CPE CNDP2 PPP6C SEC22B ASS1 NXF1 RCC2 MCCC2 CBX3 SLC44A1 AIMP1 SPINT1 SLC25A12 CRELD2 STRAP TIMCC THSD4 NUDCD2 DYNC1LI2 PYM1 EML2 SNW1 NDUFS3 AGPS CAVIN1 STAT1 STAU1 MAN2B1 POLR2B AKR7A2 LARP1 RAB11B MAP2K2 PSMC3 SDF4 HLA-DRB1 HIP1R NDUFS2 EIF2D ACY1 CYBRD1 CLYBL ATP13A1 CIRBP RPS11 NEK9 EHD4 COL6A1 UBXN4 TXNDC5 STX12 RPL10 PGM5 PRPF40A RECQL IKBKB HNRNPUL2 NUTF2 ACTN1 SMC4 ACTR1A JCHAIN SEC24B HARS1 LIN7C EML4 CCT2 TMPO HSPH1 TBC1D22A DAP3 OAS2 RTCB MAVS TOP1 SF3A1 FUS PABPC4 CCDC124 RPS7 SAP18 DNM2 CCT3 LUC7L3 USP9X CAST PIP4K2A PRKCA RPL36 MYH9 CES1 IMMT ABHD16A PRPF19 LRRC47 RHOT2 ETFB ILKAP ATRX KCTD12 AHSA1 STX4 CBX5 LAMC2 ELOC SEC24D VCL GFUS PCCA GYG1 GLUL GOLGA2 BPHL PSMA7 CDH17 WBP11 EFNB1 CMA1 CTSS DRAP1 COL6A3 COL6A2 DSTN YWHAE VBP1 HCLS1 SFXN3 RUVBL1 PSPH KPNA6 EWSR1 MICU1 H1-0 PTK2 SH3GLB1 PLOD3 CTNND1 HBB STT3A MTAP NAGLU SLC12A7 ADH5 ABCE1 GAPVD1 KIAA1217 SERPINB10 RAD23A SNRPD3 TIMM50 IGL MANF SWAP70 MCM7 ITGB2 CAMSAP3 NARS1 PTPN1 BLVRA BAG2 PPP1R7 CNPY2 SLMAP RPL18 RPS25 SERPINB8 YWHAB DCTPP1 ACSS1 AP1G1 ATIC ACOX1 SPTAN1 TPPP RPL15 RAB6A CLU PRPH SNRPA AP1M1 RPL21 OAS3 PYGB TUBB4B GOLPH3 ALB RBBP7 CAMK2D EPHX2 ATXN2 APOB SARNP ST13 COG2 HSPA8 RDH11 ARHGAP1 ZC3H11A CAPZB AARS1 KANK2 EIF3I PMPCB LNPK PPP1R12C BGN PEX19 LMAN2 RPS21 TNC PPM1G SNX2 DDOST ALDH9A1 CHMP2A S100A16 LAMA4 ATP5F1A DDX39B RPS8 PSMB2 RAP1B GMPPB PARVA NPTN MIA3 CNRIP1 MX1 MRPL39 TNPO3 RPS5 ITPR3 EEF1A1 PCCB EPN1 PRMT5 PSMC1 LMAN1 CNN3 KHSRP ACIN1 CHCHD3 HBG1 OGN SMPD3 LYPLA1 RTN4 NEU1 ENSA POLDIP3 HSD17B10 TPR APMAP SEPTIN7 ERC1 CBFB TNS1 NCK1 SDHA OLA1 ARF1 COPE DCTN1 LTA4H DIAPH1 ETF1 SSB GNA11 CALD1 CFL2 CAP2 MDH2 NIBAN2 VTN AHSG VILL PFDN2 UQCC1 SYK SULT1B1 RBM25 ERLIN2 H1-5 ERAP1 KIAA2013 ARCN1 NUDT21 HNRNPK KRT6A GNS LMNA STXBP2 ERP44 XPNPEP1 CARM1 EIF2S2 SLC3A2 FLNA NHERF1 SFN RPS6KA3 TPM4 IFI16 ERP29 ARPC3 PPP1R12A KPNA4 CNBP NOP58 GALNT2 GCA PURA NCOR1 ALDH3A2 CCT5 DMBT1 SLC25A4 NDUFS6 YTHDF2 DYNC1LI1 NRP1 MPST DST LOC102724594 SIAE PMPCA DNAJA1 HEXIM1 TWF1 DLD PTPN23 SCFD1 DPT PPIA TAPBP TRAPPC8 CALM1 VCPIP1 MRPS35 C8B LANCL1 AFM IMPDH2 KRT9 GPD1L SNAP23 UBA2 MRPL47 MIER1 SRP68 FAM234A ALDH1A3 LUZP1 HNRNPD FGA CPNE1 QRICH1 EPRS1 GSN NCSTN ACTR1B KRT86 TRNT1 MPO PCK2 ALDH7A1 WASL RBM39 TIMM13 SYNJ2BP CSE1L ALDH18A1 NFYC H2AZ2 EIF3D AHCY EIF3F SSR4 TGM2 H1-4 FERMT2 SYAP1 KRT8 MZB1 NIT2 RPS14 ANXA4 IFIT3 XRN2 SH3BGRL MRPL38 CFB LRP1 DHFR PCOLCE HAGH AOC3 PTRH2 PSMF1 EIF3A CDC5L SLC25A5 KPNB1 CGN ANXA3 DLAT NAXE AMT F12 DNAJC5 VAPB DRG2 SMCHD1 EIF4A3 PDE12 S100P ATP6V1C1 CSRP2 ERGIC1 ECE1 NAPA HMGN5 SON LAMB3 DARS1 LPP CLPP CTNNA1 PLCD1 STXBP3 PRKDC AP1M2 FKBP2 HPX DAD1 RPS4X PA2G4 RUFY1 EIF3L EHD2 VPS4A HNRNPU OLFML3 MAP1B NDUFS7 RAVER1 PACSIN2 PPIL1 CD44 GALNT3 ARRB1 CNN1 SSBP1 LMCD1 C2 ATP6V1F GLS EPS15 PEDS1-UBE2V1 ADAM10 PRKCSH ST14 FCGBP LLGL2 RANBP2 VPS13C DNPEP SLFN5 SFPQ COPB1 LUM AKAP12 RPL24 GALT ANXA5 G3BP2 ASL ETFA LAMA5 PSMD11 TUBA1C PRDX1 ERLEC1 MRPL1 IDH3G AGR2 IRF2BPL VDAC2 SAR1B PRKAR2B GANAB ITLN2 NPLOC4 PTGES2 NNT SNRPD2 ECM1 RPL28 MARCKS GSK3A FKBP15 PKM TMF1 SRSF11 IVD GAK FAM107B

Column: 41598_2022_27112_MOESM3_ESM.xls-Sheet1-Unnamed_2
Caption: In the colon, a total of **1**  Supplementary Table 1
Genes (1632): EIF1AY MYL6 MSN COTL1 TOR1AIP2 PLS3 HNRNPC NUDT21 HBA1 ATP5PD TXNDC17 RBM47 LRRFIP2 QSOX1 LMAN2 EIF2S1 TPP2 DLST UFC1 AGPS PSMD9 EZR RAB7A FUS EIF2A TM9SF4 GOLGA4 ALDH1A1 RPL8 TGM2 ETFDH KIF13B GIMAP1 HECTD3 NAE1 TSTD1 WARS1 RAB11A HLA-DPB1 CYCS NAAA SELENBP1 YWHAH ARF4 SUPT16H CPD FUCA1 GMPS FH STT3A CNP DNAJC10 CTSS NADK2 SLC35B2 TRAPPC3 HSPE1 LMNB2 NFS1 PLPBP LAMB1 GCC2 CTSA SF3A1 PPP1R12A PPP3CA RARS1 CMBL NDRG1 TLN2 COX6B1 NDUFV1 PPM1G TXNRD2 ST14 PTPN23 EPHX1 ARL6IP5 ALB ATP1A1 DYNC1I2 P4HB HSPB1 YWHAQ RGPD1 RELA STMN1 NUP214 LAMA4 EEF1E1 MESD FABP4 ARHGDIB CDH1 PFKP COL6A3 HPX VAPB MRPL49 TMPO ZYX AP1G1 MYO5B IDE HSPH1 KRT6A S100A9 COA7 CALD1 VIL1 SRPRB ITGA3 PAK1 CD2AP TBL1XR1 NDUFA10 ALDH3A2 RCC1 HNRNPUL2 HNRNPA2B1 SUMO1 TCERG1 CDV3 SNRNP70 NUP98 ANXA13 HSPA1A BCKDHA ELMO1 KPNB1 HLA-DRB4 RIDA RPL23A UBE3A UPF1 FKBP10 ATP1B1 MYO6 PRDX6 G3BP1 MYO1A MTHFD1 STK24 PPP2R2A CTSH CLIC4 DLD SEC61B VDAC2 HNRNPL VNN1 EEF1B2 SF3B6 GSN RPL32 HSP90B1 CS SYNPO2 DMBT1 DBN1 TUFM GNAI2 CYP27A1 ISG15 HNRNPU RPL27A RACK1 MIX23 RPS15A MAT2A IDH3B KRT4 EML4 PSMA7 AK2 CTBP2 TJP2 RANBP2 EPS15L1 UGGT1 ARHGAP1 PHKA2 S100A11 DLG1 NUP210 CKAP4 LAMA5 RPL23 UGT1A8 KRT18 CHCHD4 NPTN RPS6KA1 PSMD14 TMEM43 TXNL1 MYH10 FBL CAV1 KRT1 ACTL6A LSM6 ADD3 KRT33A GNAS HSPD1 UQCRC1 LRPPRC ABR GOLGB1 CTSB HTATSF1 STAT3 DHX9 KPNA3 KRT8 PHB1 CTNNA1 MCM3 CAPN5 TARDBP HSPG2 UBE2K RPL12 NAA10 ZNF326 AP1B1 NME1 SON PSMA1 ETHE1 GOT1 PLCD1 GSR NDUFV2 MCM6 FHL3 PXN RUFY1 GLOD4 UBAP2L SLFN5 ERLIN2 CBR1 XPO7 PRPS2 COPB1 SGPL1 ALDOA PRKCA MTX1 OAT CDK5RAP3 SND1 USP9X TMPRSS11D ENTPD5 ACSS2 PSME2 GCLC ATP6V0D1 CES2 SRP9 MYO1B SUCLG1 SARNP COL1A2 PTGFRN RPS3A SNRNP200 DNM2 TYMP SCARB2 CCDC9 TJP1 DYNC1LI2 SAFB PDS5A TARS2 XRCC5 LAD1 GMDS ANXA5 HADHA PLOD3 SERPINA3 ATAD3A IDH3G DDX3X SCPEP1 BUD31 YWHAE ARFIP1 AKR1B1 PGLS CAPG RPS4X ACAA2 HERC6 CHGA CCDC47 CLTC GLG1 THBS1 PDIA5 SCO1 RAB1A NHERF2 KRT19 S100A16 HARS1 BGN ERP29 DLAT SKIC8 AP2A2 BCAP31 COLGALT1 LDHA PSMC4 FKBP1A PDIA3 CHCHD3 SEC23IP PPP1R7 GDI2 IARS1 RAB5B MYL12A ZRANB2 ALDOB UBE2V1 GRB2 EIF5B RPL31 ENO1 TAOK3 PLXNB2 CHORDC1 PRCP VAT1 HNRNPF SUN2 XPO1 CFL1 FTH1 HK1 HDLBP LRRC47 CTNND1 SNAP23 AARS1 ABI3BP COPB2 PRKCSH RANGAP1 DDX5 ELOB SERPINH1 RPL7A GOLGA3 CCT2 USP7 CHP1 DCN GFPT1 LSS METAP1 CISD1 TNPO1 NUCLEOLIN UPP1 ENSA PARK7 DDX17 EDF1 GFM1 MCCC2 FGA RUVBL2 CA2 ETF1 SRSF7 SFXN3 CNN1 PAFAH1B3 CAPZB NAPG CLCA1 ANXA11 SLC25A3 APOA1 CISD2 PDCD6 UBE2I FDPS CYB5R3 RPL10A MAOB RTF1 ANXA2 RBBP7 SLC26A3 AIMP1 TKT COX4I1 ACSL1 LUM PSMA2 PTPN1 HLA-E FARSB SRRM2 CDC42 LLGL2 ATP5PB SRSF3 ACADSB FN1 SPTBN1 VPS26B NUP93 CMPK1 PLRG1 ERO1A RHOC CHMP5 TUBB RPL22 H4C1 DCXR KRT2 PFKL PDHB NDUFA6 PGAM1 APMAP EIF6 FAH RAB6A LETM1 ACTN4 LUC7L2 ADSS2 BCAS1 RRM1 RPL14 COL6A1 RALB ELANE SMARCC2 PLVAP UGDH ATP5F1C RAN ATXN2L PCYOX1 PDCD4 NPC2 PRELP UFL1 PTBP1 STXBP3 GPA33 SETSIP MX2 KRT13 RPL13 OSBP MAGOHB OGDH TRA2A EIF2S2 VCP CHD4 ERP44 LONP1 FGG XRCC6 GSTP1 AKR1B10 GOPC FLOT2 UTRN PPA2 ERC1 SAFB2 NDUFS2 EIF4E MYO1D LPP PLS1 IMPA1 ALDH1B1 IPO7 CPT1A TAP2 RPS14 ALDH18A1 RBM39 SGTA CASP6 CHMP3 RPL15 TIPRL HSPB6 EIF3E HGS RPL17 AP2B1 MAPK1 SNX12 KRAS TAGLN FBN1 UCHL5 LTA4H RRBP1 RNASE4 CSNK2B LRBA MSH2 PEBP1 NONO COX7A2L PPID PRDX2 MYL9 PSMB9 SPCS2 COL1A1 RAB5C SGCD HMGB1 ARPC1A FCGBP IDH1 S100A6 RAB8A AHSG SET PRPF8 CNN2 BCLAF1 COA6 RECQL GRSF1 SPTAN1 PML XPNPEP1 NPLOC4 SRP68 GNB2 AKR1C2 NOLC1 SMC1A PCNP PRPF40A HSDL2 VPS26A RAB4A IQGAP1 EPRS1 EIF4G2 MBNL1 H1-10 PCYT2 RPL3 CLIC1 ANP32B CLUH KRT82 CHMP1B EIF3C NAGA TOR1AIP1 RPL24 PTGES2 DDB1 TAGLN2 POR PDIA4 PEPD RPS6KA3 KHDRBS1 CTTN BASP1 YARS1 CCT3 RPS12 AHNAK MATR3 BRCC3 SQOR CSE1L DDX3Y NASP DCPS AOC3 LGALS3BP SRI PSMA5 COL6A2 S100A10 CLPX RPSA ASL TXLNA COQ5 PLIN3 CHMP1A GOLGA2 RAD23B FNBP1L SAMHD1 PPIB ACADVL JAGN1 RPA1 AKR1C1 EIF2S3B ACO2 SPRYD4 NES FAHD2A SMTN QNG1 ALDH9A1 APOE SRP72 PITRM1 POLR2A HNRNPA1 SEPTIN6 GSTO1 ECHS1 CAPNS1 MFAP1 TJP3 MMUT MRPL45 CAST ACSF2 PRMT1 CRIP1 LASP1 LMNA TCP1 EIF3G STXBP2 CST3 HBG1 IMPDH2 ERLIN1 REXO2 RSU1 ZC3H11A CPSF6 PARP1 DCTPP1 FHL2 ILKAP ACOX1 DCTN2 TGFB1I1 MPO GPS1 PRDX1 RAC1 VDAC3 FUBP3 CPPED1 CKMT1A SOD2 EEF1G HNRNPDL PSME1 IRF2BP2 RAB3D HBB EEF1A1 NID2 CBX3 ADA NUMA1 TNS1 ATP6V1C1 GALNT7 CHDH SF3B1 HEBP1 COL3A1 ELAPOR1 VTA1 CORO1B GAPDH EIF3F PLEKHO2 F2 UBAP2 ST13 RHOA PSMD10 PRPF38A HCFC1 NTPCR DDAH2 STAT1 COPG2 HNRNPD AKAP12 AFDN ILK ACTR2 PABPC1 ARPC5 OXSR1 NELFB MYO18A SATB2 NADK DNAJC3 PSMC1 CTBP1 GPC4 RPL10 CALM1 JUP UBA2 PSMA6 CHCHD2 WASL RAB35 EEF1D NSFL1C PFAS RPL34 COL12A1 FABP1 SNX2 CD47 ECH1 EPB41 RPL21 H3-4 LARS1 CA1 ATP6V1B2 GMPR2 GRIPAP1 ACAT1 RBM14 SEC22B GPX2 CASP3 RPS25 ATP5F1A PGD ADRM1 HLA-C NAPSA NDUFS1 SNX3 HMGB3 F11R EIF3L SMU1 GRPEL1 STUB1 LBR HP UQCRC2 LAMTOR2 DDOST MRPL38 SEC16A DES IFI16 HSD11B2 RAD50 ACTC1 CPSF7 MISP SAR1A PTGS1 HNRNPH1 PCCA PSMD13 CAMK2D PLG APOD MYO1C DPP3 GLRX3 EPB41L2 ANXA3 CYP51A1 RRAS2 ARSA COPS4 RPS9 BICDL2 S100P GSPT1 ACTN1 CHGB HNRNPA3 OARD1 EIF5A NDUFB9 CCT7 SERBP1 DHRS4 SAE1 DDX39B SERPINB6 CCAR2 BZW2 STOM TM9SF3 APEH RALA ADH5 DIABLO RCN1 CAVIN1 SSBP1 RNASET2 POSTN RAB25 ANXA4 RAC2 GLUD1 PLD3 LMAN1 UFM1 ILF2 TNXB PGP ABHD10 GCN1 NDRG2 HSP90AB1 PGM2 EFHD2 DPYSL2 DDX6 DIAPH1 NQO1 SUB1 THSD4 PGM1 LRP1 RAD23A SEC61A1 DHX15 LIMS1 EHD4 ITGB4 ALDOC FSCN1 PPA1 DPT FBP2 PYGB XDH RPS23 GNE IDH2 CKB TP53I11 P4HA1 EHD2 PSMC3 LMO7 RPS8 RPS16 GSTM4 ATXN2 HNRNPR TTLL12 RPL36 KRT16 HTRA2 RPL18 HADHB MRPL19 HPRT1 NEU1 ACTR3 HMGCS2 HMGCS1 MAOA PSMB7 GOLM1 PNPO TSFM DEK ERMP1 SIAE TMED7 DCTN1 GPD1L USO1 TRIP11 LYPLA2 MRPS27 PFN1 ITIH1 TOM1 FGB SRSF4 GC MPP1 CDH17 PSMC5 TWF2 CYFIP1 RPS3 LGALS3 KRT3 S100A4 CMPK2 VASP OGN PCNA ITGA6 LGALS4 PSMB1 DNAJA2 SERPINB1 TES PRKAR2B VWF LAMTOR1 CAND1 MAT2B CNN3 CPNE1 DARS1 SRSF2 ATP2B1 OTUB1 ITGA5 FUBP1 PLBD1 AKR1A1 ADD1 TPD52 HACD3 RBM3 CIAPIN1 CBX5 SUCLG2 TGFBI NOMO1 HNRNPK USP5 CAVIN2 EPPK1 YWHAZ NT5C3A GPI GPX4 RBM4B LAMC1 EFTUD2 TNC MCM2 MVP TALDO1 FAM114A2 ETFB LTF COA3 ATP5MG CALR PPP5C DDAH1 SBDS PARVA NID1 HNRNPM KCTD12 SRRT NUCB2 ATIC CORO7 RBM26 IQGAP2 PSMB6 NPEPPS STRN PDCD5 EMC1 RBMX UBE2M EPB41L3 GALM TIMM9 ARPC4 PHF5A EIF4H CCDC6 ADPRS GNA11 CCAR1 RAB14 EPS15 ANP32A TMOD3 KRT20 TPM3 U2AF1 SNW1 CLTB TOMM70 HSPA8 VCL SLC16A3 SNRPA1 RBBP4 PSMD1 SERPINC1 SUCLA2 TXNDC5 VAPA TXN MYH9 ARPC2 GLA ARCN1 DNAJC7 RBM25 NFKB1 TMX1 VIM SNRPB GART SDHB PAICS PLCB3 U2AF2 COPG1 SRSF1 FLII PRKAR1A SFPQ FDX1 ESD SERPINB3 EIF3I NUCB1 ROCK2 SLC44A1 GPX1 SULT1B1 THRAP3 NHERF1 PPIA EEF2 PSPC1 HNRNPH3 SYNE2 DAP3 SLC25A24 ZC3H4 ANXA7 HDAC1 SF1 RPN2 TNS3 LDHD EIF1AX RUVBL1 HNRNPAB UBXN4 GLS SORBS2 COL4A1 CTSZ CPNE3 LDHB SF3B5 MLEC RPS11 RPS4Y1 PDHA1 ATP2A3 ARPC3 SH3BP1 ELAVL1 CACYBP ILF3 SH3BGRL3 LIMA1 LGALS1 PA2G4 DDX1 YBX3 PSMA3 U2SURP IST1 PPP2CB ELOC PTGES3 GTF2I MARCKS ARHGAP17 SHMT2 SLC25A4 GMPPA HEXB UCHL3 CASP7 MRC2 MTCH2 MX1 LAMP1 PSMB4 VARS1 SEC23A HK2 ASS1 CA12 UBA1 GPD2 KTN1 MAP2K2 STOML2 NPM1 COPA TMED9 COPS6 LMNB1 MRPL47 TUBB4B HTATIP2 STIP1 GLO1 PABPC4 SEPTIN11 H1-4 CLEC3B DAD1 APEX1 PSMC6 S100A8 DSP ACOT1 CARS1 NDUFA8 ESYT1 PCK2 UGP2 RPS20 PSAP KLC4 PNPT1 HSP90AA1 PAPSS2 CAD EIF3B CHMP4A HINT1 TST ACLY RPL6 BCAT1 BTF3L4 PSMB8 SNTB2 COQ6 GET3 NUP37 CPVL STAB1 ITGAV CREB1 TP53BP1 SRSF6 JCHAIN DBNL SSR1 MCAM CTNNB1 EEA1 ADH1C CLIP1 PKP2 HSPA5 KRT81 PPM1A YBX1 EGFR PDLIM5 AKR7A3 QDPR TPI1 HPCA DNPEP KRT31 KRT14 AMY1A CNNM4 RAB10 RPS27 WASF2 PRPF19 TTC38 YES1 SART3 KPNA4 ITGA1 ATP6V1H PLEC ACO1 ARPC1B AGFG2 DECR1 MRPS5 PRUNE1 FHL1 ENAH FERMT2 NDUFA9 GFUS MYLK RPLP0 PRDX4 RETSAT GALE ZG16 CNBP OSGEP NAGK TIMM44 TBCB SLC27A2 TIMM50 WDFY1 VILL RPS15 NDUFS5 HSD17B8 EIF4G1 SNRPD2 MUC2 SDF4 ATL3 HIBCH CAPN2 LSP1 CNOT12 AAMDC HPGD TBCA AFP PPP2R1A TMED10 SHTN1 MDH1 HEXA GLRX5 UBQLN1 TPT1 ANXA6 PTGR3 HSPA9 RPS6 NCBP2 CHMP4C ROCK1 ALDH2 TWF1 EIF3H ATP5PO VCAN CDC5L EIF4A2 RAP1A SDHA PYM1 KARS1 MPRIP STRAP TCEA1 DNAJB1 FXR1 PRKDC BAIAP2L1 PIGR CBS CRYZ CAPN1 AHCY PMPCB AGR2 SF3B3 ANXA1 RPL30 HNRNPUL1 DSG2 NDUFA13 SMARCA5 YLPM1 PCBP1 NDUFB10 ADAM10 GUSB PSMB3 HSD17B12 CLU ACADS RANBP3 MAPRE1 TPD52L2 RPS27A UBTF RPL4 SNX1 NCOA5 HSD17B11 NSF BUB3 HDGF KIF5B API5 RTN4 SEC31A RAB8B PGM5 VPS29 EWSR1 SLC25A5 CAT CCT5 CD38 CD2BP2 OXCT1 MRPL12 UBXN1 CTSC GANAB TRNT1 ARF1 RPL28 C4A ATP5MK REEP5 HM13 HSPA2 RPL36A CASK NIBAN2 TUBA4A PSMA4 IARS2 FABP5 FIP1L1 EMILIN1 PRPF31 SRSF9 NDUFS7 POF1B AOC1 ATP5F1B CD163 AIFM1 ABCF1 CANX FBP1 CFDP1 TF SORBS1 OAS2 TUBA1B ARHGDIA SCIN PPP1R2B PKP3 CLINT1 ACTB PCMT1 TRIOBP DDX46 PKM ACAA1 PMM2 LSM7 G3BP2 FKBP5 AKR7A2 DNAJA1 AIP GNG12 ATP6V1A COPS3 NSDHL LXN RBM15 KRT34 TPSAB1 PRPF4 DPYSL3 EPX CCT4 PCYT1A IVD C3 GMFG USP14 HLA-DRA STX7 TMED4 HADH ALDH6A1 CCT6A PSMD3 NUP153 HBD PSMC2 PRDX5 KRT10 SCP2 THOC6 MAPK13 AFG3L2 DYNC1H1 PGAM5 EPHX2 GSS SYNCRIP FKBP9 FARSA PSMD11 SSRP1 YWHAB SEC13 SYNM UMPS PRPH HLA-G PRDX3 TPM2 NUP155 DNM1L TPM4 ANK3 DAG1 RIGI NNT CAPZA2 HSD17B4 FASN PYGL HLA-DRB1 ERAP1 PEF1 SEC62 SSB SH3KBP1 RPS13 WDR1 EIF3J BANF1 TRAP1 SLC25A1 NUP50 PAFAH1B1 RAB1B PADI2 PDAP1 BPNT1 SAP18 AGRN IDH3A LGMN S100A14 PCBP2 SLC25A6 ABCB7 MRPL24 DNAJC9 SNU13 YWHAG KHSRP POLR2B AAAS BAG3 BAX OPA1 MACROH2A1 AGFG1 ME2 DSTN G6PD KLC1 CD44 DPP9 GATD3 RPS2 FAM120A EIF3A PRKAR2A NAP1L4 PSMD6 FLNB RAE1 YAP1 FBN2 SPTLC2 EIF5 GNA13 CAP1 GPHN MYO1E ALDH7A1 CDK11A KRT9 MTA2 BDH1 ADAR ATP2B4 MYH14 ACADM H1-0 STIM1 MYOF NDUFS8 COL18A1 SMPD3 ATP2A2 RPS28 TLN1 TXNRD1 RPS29 CORO1A AP2A1 TRA2B RAB18 NDUFA5 RCC2 RPS7 CAPRIN1 SCG2 EIF4A3 ITIH2 KRT5 SEPTIN7 SH3GLB2 CCT8 A2M ERH RNH1 DLGAP4 SULT1A1 FBLN5 KRT85 SH3GLB1 PICALM TINAGL1 MYCBP SUMO2 ACIN1 PDP1 EHHADH NUMB OSTF1 PACSIN2 LCP1 DDX39A CTSD RPS18 PTK2B TRIM28 MIF LRRC59 MANF USP15 TPM1 CPT2 CHMP2A AKAP9 TIMM13 PUF60 RPL7 CLTA NANS TIAL1 DHRS11 RANBP1 COL4A2 BCAS2 PDLIM1 PPP1R12B ITGB1 COL14A1 RAP1B NUDC PGK1 SHMT1 IPO5 CHMP4B FKBP4 EMD SNRNP40 NDUFA7 RPS27L CMAS STT3B PALLD NAMPT GDI1 NDUFS6 ISOC1 HSD17B10 ACAD9 CDC37 VPS35 LCN2 APRT MDH2 HMCN1 EIF4A1 RTRAF RPL5 H2AZ2 SF3B2 DARS2 HMGB2 BLVRB
